Paper: PMC3916340
Gene lists read by software from the paper's tables and supplementary files (Rummagene). Names were converted to human gene symbols, whatever the organism studied; row order is not kept.

Column: pone.0087761.s010.doc-0-Gene_Symbol
Caption: the validation rate of Agilent microarray results was 78% (50 out of 64 transcripts; **Table S4**)  Validation by quantitative Real-Time Polymerase Chain Reaction. (DOC)  Click here for additional data file
Genes (65): AJUBA, ASAP3, BACE2, BAX, BCL2, CCNA2, CCNB1, CD34, CD40, CD8A, CDH3, CDK1, CES1, CES2, CFH, CLDN1, CLDN23, COL1A2, CRYAB, DPT, E2F5, FBLN1, HSD11B2, IGF1, IMPDH1, IMPDH2, INHBA, INTS6L, ISX, ITGB7, ITIH5, ITM2C, JAM2, JCHAIN, LRRC19, MMP7, NECTIN3, NONO, NR3C2, NXPE4, PKIB, PLCB4, PLCE1, PPIL1, PRMT5, PSAT1, RBMX, RDH5, SCARA5, SELENOP, SFRP2, SKA3, SLIT3, SMPDL3A, SNRPB, SRSF6, TCF7, THBS1, TIMP1, TNFRSF10B, TNFRSF12A, TNFRSF17, UBE2S, UGT2B15, WDR77

Column: pone.0087761.s011.doc-0-Gene_Symbol
Caption: also deregulated in PCR arrays (≥2.0 FC, P-value ≤0.01), corresponding to 68% cross validation (**Table S5**)  Validation by PCR arrays of regulations in colorectal cancer samples in comparison to normal mucosae. (DOC)  Click here for additional data file
Genes (28): ABCC1, ADH1C, BCL2, BRCA1, CASP7, CCND1, CD27, CDK4, CXCL16, DHCR7, FGFR2, FRZB, GPX3, GSTM5, HSD17B2, IGF1, MMP1, NAIP, NME1, OSBPL1A, PCSK9, PKM, RIPK2, SFRP1, STAB1, TIMP1, WNT2B, WNT5B

Column: pone.0087761.s015.doc-0-Unnamed_1
Caption: probes deregulated in CRC as compared to both CRA and NOR samples (Figure 2B, **Table S9**)  List of the up- and down-regulated genes of the gene expression signature of 172 probes. (DOC)  Click here for additional data file
Genes (136): ABCC3, ACVRL1, ADTRP, AJUBA, AKAP7, AKR1C1, AMT, ANGPT2, APLN, APOBR, ARHGAP44, ASAP3, ASNS, AURKA, BCAS1, BEST2, C1orf115, C2orf72, CCDC80, CDC6, CDR2L, CEBPB, CES3, CFH, CFHR3, CKMT1A, CLCA1, COL12A1, COL1A1, COL8A1, CRYAB, CTHRC1, DACT3, DENND2A, DGLUCY, DNASE1L3, DPT, EIF5A2, EPHA10, EPHX2, EPN3, FADS1, FAM135A, FAP, FAXDC2, FBLN1, FMO5, FUT1, GGT6, GPA33, GPER1, GZMB, HDAC4, HOMER1, HSD11B2, INHBA, ISX, ITIH5, ITM2C, JCHAIN, KCNMA1, LMCD1, LRRC19, MFAP2, MFSD12, MMP11, MOGAT2, MYBL2, MZT1, NAT1, NAT14, NAT2, NDRG2, NEDD4L, NEIL1, NHSL1, NR3C2, NXPE1, NXPE4, OSM, PAQR8, PBLD, PDPN, PGCKA1, PHGDH, PID1, PIGZ, PLN, POGLUT2, POLR1G, PPP1R14D, PRKACB, PSAT1, RDH5, RGS16, RILP, RNFT2, RUMY4, SCARA5, SCD, SELENBP1, SELENOP, SF3B3, SFRP4, SH3BGRL2, SKA3, SLC22A23, SLIT3, SMPDL3A, SNAI1, SPARC, SPARCL1, SPHK1, SPON2, SPP1, SPRYD4, SQLE, STARD5, SUCLG2, SULF1, SYTL2, TEX30, THBS2, TIMP1, TMEM61, TRIB3, TRIM37, UBE2C, UBE2S, UBTD1, UGT1A6, VIPR1, VPS37D, VSIG2, VSIG4, ZNF469
